Paper: PMC7131892 (part 218 of 222)
Gene lists read by software from the paper's tables and supplementary files (Rummagene). Names were converted to human gene symbols, whatever the organism studied; row order is not kept.

Column: NIHMS1554664-supplement-Sup_DataSet_6.xlsx-GO_Astro_ALS-Unnamed_25
Genes (183): AASDH, ABCG5, ACADVL, ACO2, ACTR2, ADAMTS13, ADD2, AK1, ANXA2, AP3M2, APOA1, APOA4, AQP9, ARHGAP31, ASNS, ASPH, ASS1, ATR, BMP2, BNIP1, CABIN1, CACNG7, CARD11, CCKBR, CCND2, CDC14B, CDH1, CDK2, CDO1, CHD4, CHGA, CHMP5, CHRNA3, CHRNA4, CHST6, CISD2, CIZ1, CLEC7A, CPSF4, CTU2, CXCL13, DAGLA, DDX5, DEGS1, DGKD, DLL4, DLST, DNAJC15, DRD4, DUSP22, EHD1, EHHADH, EPO, ERCC8, ETAA1, FBLN1, FBXO7, FGF10, FGF12, FGFR1, FGFR4, FGFRL1, FOXP1, GAL, GAR1, GDF11, GET4, GGTLC2, GNAT3, GTF3C4, GYPC, HAP1, HDGFL3, HEY2, HEYL, HIRA, HMGB1, HMGCR, HNRNPA2B1, HS3ST3B1, HSD17B11, HSD17B6, HSPA8, IGF1, IL15RA, INKA2, ITK, ITPK1, JAK3, JUN, KCNJ5, KCTD13, KIF13A, KIF18B, KIF1A, KIF3A, LAMTOR3, LARS1, LRP2, MAN2A1, MAP2K6, MEF2A, METTL16, MMP13, MNAT1, MRPS9, MTHFR, MTTP, NCKAP5L, NFE2L2, NFYC, NNT, NOTCH1, NOX4, NR4A1, NSD1, NUP133, P2RX7, PADI2, PDIA5, PEX19, PICK1, PIGU, PKDCC, PKDREJ, PLA2G2E, PPIB, PPID, RAB17, RASGRF1, RBPJ, REEP1, RETN, RRM1, RUNX1, RUNX2, RXYLT1, SCUBE3, SDF4, SDR42E1, SEH1L, SEPTIN7, SERPINA1, SERPINA5, SF3B4, SGMS1, SGSM3, SIRT1, SLC22A12, SLC22A24, SLC2A2, SLC35D2, SLC9A1, SLF1, SMURF2, SNX33, SOX17, ST6GAL1, STOML2, TAF1L, TERT, THOC1, TOLLIP, TOMM20, TP53, TP73, TRIM32, TRPC7, TSPO2, TSSK1B, UGCG, USF1, USP33, VAMP2, VDR, VEGFA, VPS26A, WASL, WNT2B, XBP1, ZC3H10, ZDHHC2, ZMYND8

Column: NIHMS1554664-supplement-Sup_DataSet_6.xlsx-GO_Astro_ALS-Unnamed_26
Genes (177): ABCG5, ACHE, ADRA2A, AGO3, AGT, AIFM2, AKR1C4, AKT2, AMIGO2, ANO3, AP3B1, AP3M1, APOA5, APOC3, ARSB, ASS1, ASXL1, BAX, BIRC5, BMP4, CACNA1S, CACNG5, CAPG, CCNE2, CD3E, CEACAM1, CELF4, CENPM, CILK1, CKS2, CLIP3, CPS1, CTSB, CTSZ, DAGLA, DBF4B, DERL2, DHFR2, DHX9, DNAJA1, DYNC1LI1, ECH1, EDN1, EP300, ERAP1, ERLEC1, EZR, F5, FCRL6, FGF10, FGF20, FLRT3, FOXA2, FOXH1, FOXP1, FURIN, G6PC1, GAL3ST1, GALK1, GATA3, GATA4, GPAT3, HAMP, HAP1, HIRA, HMOX1, HNRNPLL, HOOK3, ICAM1, IDH3B, IL11RA, IL2, IL24, ITPR2, JAK1, JMJD1C, JMJD6, KCNAB2, KDR, KIF24, KIF3A, KLF4, KLHL38, LGMN, LIF, LLPH, LRP1, MACROH2A1, MAPK9, MDM2, MEN1, METTL18, METTL8, MMP21, MPL, MSTN, MYH3, MYL2, NDE1, NDUFS6, NEK1, NFE2L2, NFKB1, NPC2, NPHP3, NTSR1, OGA, OSBPL3, OXT, PARS2, PDE8A, PDGFB, PIK3CA, PLA2G4B, PLA2G4F, PLCG1, PLPP6, PMAIP1, PPBP, PRDX5, PRPF19, PTGS2, PTTG1IP, RAB27A, RAPGEF3, RB1CC1, RELA, RGMA, RGS14, RNF170, RPS6KA1, RWDD1, SCAP, SCD5, SCN1B, SCP2, SCT, SCUBE1, SELENOS, SIRT2, SIRT5, SIRT6, SLAMF1, SLC22A12, SLC35H1, SLCO6A1, SMAD1, SMARCB1, SMC2, SNX17, SP1, SPI1, SPRED2, SRP9, ST8SIA5, SUMO1, TAS2R41, TLCD3B, TMED2, TMEM225, TMEM38B, TP73, TTYH1, TUBA1B, TXNDC5, UVSSA, VAMP4, VCL, VEGFA, VIL1, VTI1B, WNT8A, WRNIP1, XRN1, ZBTB49, ZIC1, ZW10

Column: NIHMS1554664-supplement-Sup_DataSet_6.xlsx-GO_Astro_ALS-Unnamed_27
Genes (168): ABCC9, ABHD17B, ACADVL, ACIN1, ACOD1, ACTN4, AFM, AIMP1, AJUBA, AP3B1, APEX1, APOA2, APOA4, ARF1, ASAH1, ASS1, ATF6, ATP2B1, AXL, BACE2, BAIAP2, BLOC1S1, BPHL, BRD8, CACNG4, CAPRIN2, CAV1, CBLN1, CDH1, CDIP1, CDKN1A, CDT1, CENPM, CEP120, CHADL, CHRNA4, CLIP3, COPS5, CTNNA1, CTSK, CTTN, CUEDC2, CUL4A, CYBA, CYP7B1, DCSTAMP, DDC, DEFB1, DYNLL1, EEA1, EGFR, EIF2AK3, ENO3, EP300, EPHB2, FBXO4, FGF4, FIG4, FKBP1A, FLRT1, FOXF1, FSTL3, FUT8, GABARAP, GLRX2, GOLIM4, GPAM, GPI, GPR17, GPR75, GTSE1, HAND2, HAO2, HNRNPD, HSD3B1, HSP90AA1, HTT, ICAM1, ICE2, IRAK3, IRF2, IRF4, ITGB3, JUN, KAT2B, KCNJ5, KCNK15, KCNK16, KIF11, KIF16B, KIF19, KLHDC7A, KPNA5, LARS1, MADD, MAP3K4, MAP4K4, MCM8, MED16, MMP15, MTTP, MYC, MYDGF, NCBP1, NCOA3, NECTIN4, NIBAN2, NSF, NUCKS1, NUMA1, P2RX4, PALS1, PANX1, PDCD10, PDE4D, PDGFRB, PEDS1-UBE2V1, PGR, PHGDH, PIK3R1, PIPOX, PLA2G1B, PLCG1, PPAT, PPP2R5B, PROC, PROX1, PRRX1, PSEN1, PTGES2, RBX1, RELA, RGS14, RLN2, RNF112, SAMD8, SCARB1, SCP2, SCUBE1, SERPINE2, SIRT1, SIRT5, SIX1, SLC35D4, SLC50A1, SLCO6A1, SLX4, SMYD1, SRPRB, STAT5A, STK40, STRADB, TAS2R31, TFCP2L1, THOP1, THUMPD3, TMBIM1, TPST2, TSPO2, TUBB4B, TUBB6, UVSSA, VAMP8, VMA12, WRN, XPO5, ZFAT, ZMYND8

Column: NIHMS1554664-supplement-Sup_DataSet_6.xlsx-GO_Astro_ALS-Unnamed_28
Genes (158): ABCB11, ABCC2, ACKR2, ADAM15, AKAP9, AKR7A2, ALDOC, APOA1, BACE1, BAX, BIRC5, BLOC1S1, BRD1, CCAR2, CCNT1, CCRL2, CELF4, CENPT, CLASP1, CMA1, CNGB1, CORO1A, CSNK2A1, CTSH, DCTN4, DGKQ, DHRS9, DLG1, DLG5, DMC1, DMGDH, DTL, DYRK1A, EEF2K, EGR1, EPYC, ERG, ESD, EXOC4, EZR, FABP1, FAM89B, FGF21, FKBP1A, FOXP1, GABARAP, GADD45B, GAL, GFAP, GINS2, GLYR1, GNPAT, GPER1, GRM1, GSK3B, GTF2B, H3-3B, H6PD, HARS1, HIF1A, HNRNPD, HPSE, HSD3B2, HSP90AA1, HSP90AB1, HSPA5, HSPA6, HYAL1, IL10, IL1B, ING3, ISYNA1, ITGB1BP1, ITGB8, KCNK6, KIF13B, KIF18B, KIF21A, KLF6, KLHL33, KLRK1, KMT2D, LCLAT1, LDLR, MAIP1, MAPK14, MEF2D, MGARP, MGAT4A, MITF, MPST, MSH2, MYL2, MYO1C, MYO1D, NFATC1, NOX4, NUP155, PARP2, PDGFA, PDGFRA, PHF21A, PIGL, POLR3F, POMGNT1, PPP3CA, PRKACA, PRKAR2A, PROX1, PSEN1, PSMD9, PSME2, PTGES, PTPRN, PTPRQ, PYCR1, RBP1, RBP2, RLN1, RNF114, RPS6KA1, RPSA, RXRA, SEC22A, SEMA5A, SIX1, SLC17A7, SLC17A8, SLC23A1, SLC37A2, SLC39A5, SLCO1B3-SLCO1B7, SLFN11, SNCA, ST6GALNAC6, STAT3, STAT6, STK11, STK36, STX1A, SULF1, SULT2A1, SUMO1, TAB1, TAF7, TENM2, TGFB2, TH, TNC, TOMM20, TOMM40, TPMT, USP22, VDR, VIL1, WNT4, ZEB2, ZNF366

Column: NIHMS1554664-supplement-Sup_DataSet_6.xlsx-GO_Astro_ALS-Unnamed_29
Genes (160): ABCG5, ABL1, AKAP9, AKR1B15, AKR1C1, ART1, ATP10D, ATP1B2, ATR, AXL, B3GALT2, B4GALT1, C21orf91, CALR, CAMSAP3, CASR, CBX5, CCNB1, CCR2, CELF3, CHD6, COL16A1, COX18, CPNE3, CPQ, CRKL, CS, CSPG5, CTCF, CTNNA1, CWH43, DAGLA, DALRD3, DBN1, DEFB4A, DHFR, DHRS9, DMPK, DNAJA1, DNAJA3, EMX2, ERBB2, FADS1, FAF1, FASN, FBLN1, FBXO11, FGF14, FGFBP1, FKBP8, FYB1, GAS2L1, GBP1, GFRA1, GHRL, GTF3C4, GUCY1B1, HCN2, HELT, HERC2, HEXB, HMGCL, HRH2, IFIH1, IGF1R, IL12B, IL18RAP, IMMT, ITGA8, KCTD6, KIF18B, KLHDC8B, LIMA1, LMAN1, LPCAT4, LRIG2, LRP1, LRRC4B, MAD2L1, MAN1A2, MAP1LC3B, MAPK3, MAPT, MARK2, MBD3, MEF2A, MGARP, MSH2, MSTN, MT3, MYH10, NCOR1, NLK, NLN, NOS1, NPC2, OGDH, OLIG2, ORC3, OTX2, PARP1, PAX2, PIGL, PIK3CA, PIK3R2, PIWIL4, PLCG1, POLR1G, PPARG, PPARGC1A, PPY, PRDM5, PROX1, PTRH2, RAB3GAP1, RAMP2, RB1, RBP1, RBX1, RGCC, RGS4, RPH3AL, RPS6KA5, SCGB1A1, SCN1A, SCT, SCUBE3, SELP, SH2D3A, SH3GLB1, SHH, SHPRH, SIRT1, SLC20A2, SLC28A2, SLC60A2, SLCO1B3-SLCO1B7, SMAD5, SMARCB1, SNAP25, SNCA, SOD1, SPP2, SPRED1, STRN3, STX4, TACR2, TEAD1, TENM4, TFAP2A, TLR6, TMBIM6, TRIP11, TRPM5, TSPAN13, TSPO, TST, VAV3, WLS, XPO1

Column: NIHMS1554664-supplement-Sup_DataSet_6.xlsx-GO_Astro_ALS-Unnamed_30
Genes (152): ABCD3, ABL1, ACSL1, ACTN4, ADAM8, AGTPBP1, AKR7A2, ALG9, AMBP, APOA1, APOBEC1, APOE, ARG1, ASIC4, ATXN1L, CAD, CALCA, CBLN1, CCL11, CCN5, CCR7, CD226, CDH1, CDH13, CDT1, CECR2, CENPM, COIL, CWH43, CXCL6, EIF4A3, ENO1, EPHB2, EPS15, ERBB2, ERN1, FBXO31, FDXACB1, FGF10, FGF12, FGF20, FGF9, FHOD1, FSHR, G3BP1, GBP1, GPAM, GRIN2D, GSK3A, GSK3B, HAT1, HIF1A, HPN, HRC, HSPA5, IL4, IL6R, IL6ST, INHBE, JDP2, KANK2, KBTBD12, KCNH4, KCNK10, KCTD6, KIF13B, KIFAP3, KLF2, KPNA5, MAP1LC3B, MAP2, MAP3K7, MAPT, MARCHF1, MESP1, MRGBP, MT3, MTTP, MUL1, NAPG, NCAPG2, NCKAP1L, NCOA6, NDUFB4, NTRK2, OIP5, P4HA2, PDCL, PDGFA, PICK1, PIK3C3, PITX1, PLA2G4A, PLA2G6, PMAIP1, POU3F2, PPID, PPP1R15A, PRKCD, PRODH2, PRXL2B, PSMC6, PSRC1, PTGDS, PTK6, PTN, RARB, RASD2, RBPJ, RET, RPS27A, SCAP, SDC1, SEC61G, SETD1B, SIRT1, SIX1, SLC26A6, SLC2A14, SLC7A11, SNAP25, SNAPIN, SNIP1, SOD1, SRI, STAT5A, STK10, STK25, SULT1E1, SULT4A1, SUMO2, SYT17, TARS2, TH, TIAM1, TICRR, TMC2, TMEM161A, TNFAIP3, TPI1, TRIM63, TSC2, TUT4, VGLL3, WNT1, XBP1, XRCC1, YTHDC1, YWHAZ, ZBTB38, ZC3H8, ZNF593

Column: NIHMS1554664-supplement-Sup_DataSet_6.xlsx-GO_Astro_ALS-Unnamed_31
Genes (146): AAMP, ABHD10, ACOT2, ADAMTS5, ADGRB3, AGPAT5, AKT1, ALOX15, APOA4, APP, ASF1B, BAX, BCL6, BDP1, BTBD18, BTG2, CCL19, CCNH, CCR7, CDK5RAP1, CDKN2B, CEACAM1, CEBPA, CHST5, CIRBP, CKS2, CNN2, CPVL, CTSD, CXCR1, CYB5R4, CYP2W1, CYP7B1, DCTN5, DLL4, DNM2, DSG2, DUSP4, EDN1, EGLN3, ELP3, EML6, ENO2, EPHA2, F5, FGF22, FGFR1, FLNB, FOXC2, GABRP, GINS4, GML, GPLD1, GRB10, GRID2, GSK3A, GUK1, HIF1A, HIVEP3, HMOX1, HSPA5, IPO8, ITPK1, JUN, KCNA7, KIF13B, KPTN, LBH, MAFK, MAP2, MAP3K13, MAPK3, MARCHF6, MEFV, MEN1, METTL21C, MOSMO, MT3, MUL1, NCAPD3, NDUFB4, NRG1, NUCKS1, NUS1, ONECUT2, OSBPL2, OVGP1, P2RX4, PARP1, PARP14, PARP6, PBLD, PCDH15, PIN1, PLA2G2A, PLCL1, PLOD2, PLS1, POLG2, POLR2A, POU3F3, PSMC1, PSPC1, PTGIS, RANGAP1, RFWD3, RPS3, RPS6KA5, RRAGA, RYR1, SDS, SEH1L, SERPINB7, SET, SGMS2, SKP2, SLC17A7, SLC2A3, SLC39A3, SLC60A1, SNX5, ST3GAL4, STC2, STX11, SUMO1, SUPV3L1, TEC, TERT, THPO, TMEM108, TMEM38A, TMPRSS2, TP53, TP63, TPO, TRIB3, TRPM4, TSPAN2, TULP3, VAMP8, VPS18, WASL, XPO1, YWHAB, YWHAE, ZC3H10

Column: NIHMS1554664-supplement-Sup_DataSet_6.xlsx-GO_Astro_ALS-Unnamed_32
Genes (142): ABHD17B, ACKR4, ACTN4, ADD1, AEBP1, AIP, AKAP8, AKR1B1, AKT1, ALDH2, ALG6, ANGPTL3, APOA2, ATP1A3, BCR, CASP2, CCL13, CDKN1A, CDKN2C, CENPT, CHRNA3, CIZ1, CLOCK, CMTM6, COG3, CRB2, CTCF, DDX10, DGAT2, DHX9, DMPK, DNAJC3, DNM2, DSC2, DYNLL2, ECM1, EDN1, EED, EFNA3, EML6, EP300, EPB41L3, EPHA7, EPO, ESR1, ETS1, FAF1, FAM135B, FEM1B, FGFRL1, G0S2, GHSR, GIP, GNB1, GREM1, GRIK5, GSTP1, GUCA1A, HACD3, HIF1A, HMGA2, HPGDS, HTR5A, HYAL2, IDE, IL17RE, INHBA, IRAK2, ISCU, KAT6B, KCNJ3, KCNK6, KCTD21, KIF16B, LCP1, LIMA1, LRP8, MACF1, ME1, MMP16, MYOT, NAPG, NCK2, NFE2L2, NHERF2, NPC2, P2RX4, PANX2, PARP9, PDCD6, PFKFB4, PHB2, PIEZO2, PIK3CA, PLA2G2E, PNMT, POLR2K, POMC, PTGS2, PTPRD, RAC1, RARRES2, RBM20, RBM22, REC8, RIPK2, RORA, RRAGA, SCP2, SELENOK, SERPINE2, SIRT3, SIVA1, SKP2, SLC1A3, SLC25A25, SLC2A4, SLC39A1, SMAD3, SMAD7, SMPD1, SNAPIN, SNRPB2, ST8SIA1, STARD3, STAT5B, STIM2, STX10, STX4, STX6, SVIP, SYBU, TGFB1, TNNI3K, TNNT3, TNPO1, USF1, VEGFB, WNT5A, YWHAG, YY1, ZNF366

Column: NIHMS1554664-supplement-Sup_DataSet_6.xlsx-GO_Astro_ALS-Unnamed_33
Genes (138): ABCA13, ABHD6, ABL1, AKT2, ALKBH5, APOA1, APOA2, ARNT, B4GALT1, BCAR1, BCL2, BIN1, CATSPERG, CCL25, CCL27, CD36, CHMP5, CHST12, CMAS, COPA, CS, DEGS2, DLG1, DLG2, DVL1, EDEM2, EGFR, EPHX2, EZH2, FGF21, FKBP1B, FMOD, FOXP2, GCG, GCKR, GDNF, GDPD1, GEN1, GLUL, GPLD1, GPX7, GRIN2D, GRWD1, GTF3C5, H3-3A, HLTF, HPGD, IFT54, IGSF9B, IL17RC, IL1B, IL1R1, ITGB8, JAML, KAT8, KCNK1, KCNN1, KPNA5, LRSAM1, MAP2K2, METTL25B, MFNG, MMP16, MTFR1, MTHFD1, MYDGF, MYH8, NACC2, NCBP1, NDFIP2, NEDD4L, NFKBIA, NOTCH1, NOX4, NRXN2, NSMF, P2RX4, PARD6A, PARP16, PIH1D1, PKN2, PLOD1, PLS1, POU4F2, PPP1R9A, PPP3CA, PRKAG2, PRKAG3, PRKRA, PRLH, PSEN1, PTGES3, PTPN2, PTPN22, RAB3GAP1, RANBP6, RAP1B, RARA, RASSF2, RDH8, RELA, RIMS1, RPAIN, RYR2, SCP2D1, SCUBE1, SESN2, SETD2, SGTA, SIRT2, SLC24A1, SLC25A4, SLC2A7, SNW1, SPPL3, STH, STRA6, STRN3, STX17, STX1A, TAF1C, TAF5L, TF, THEM5, TIPIN, TLR2, TMEM108, TOPBP1, TPM1, TRPM4, TTBK1, TTN, TYRO3, UBC, USF1, WNT1, XPNPEP1, YY1

Column: NIHMS1554664-supplement-Sup_DataSet_6.xlsx-GO_Astro_ALS-Unnamed_34
Genes (130): ACO1, ACTB, ADAM17, ALDH3B2, ALDH5A1, ALX3, ANO8, APOA1, ARG1, ASS1, AVPR1A, BIN1, BLMH, CAT, CAV1, CCL2, CCL21, CCR1, CD14, CD40, CDC37, CDKN1C, CENPT, CFAP410, CHEK2, CHRNA3, CTNND1, CYBA, DNAJB1, DST, DVL1, EGFR, EPB41L3, EPC2, EPHA1, EPO, FCGR2B, FECH, FGF21, FGFBP1, FGFR4, GIP, GIPC1, GJA1, GLE1, GLRB, GPRC6A, GSK3A, GTF3C6, H2AZ1, HCN2, HERC4, HOXA3, HPN, HS6ST1, HSD3B1, HSP90AB1, IL10, IL18R1, IMPDH2, IPO11, IRAK2, ITGA5, KALRN, KCNIP3, KCNJ5, KIF18B, KIT, LGR6, LIPC, MAL, MAPK1, MAPK9, MCL1, MDFIC, MLLT1, MPST, MPZ, MT3, MTA2, MYBPC3, N4BP1, NCAPG, NFATC3, NFATC4, NPC1, NPM1, NTRK3, NUP50, OIP5, ORC5, ORMDL3, PDGFD, PDPK1, PIBF1, PIH1D1, PLA2G2F, PLA2G4B, PMM1, POU4F1, PPP3CA, PSEN1, PTPN22, RAB3A, RPS6KB1, SALL4, SDC4, SEC24B, SEPTIN12, SETDB1, SIRT3, SLC2A10, SMARCD3, SNX10, SRC, ST3GAL6, SUCLA2, SYBU, TBX1, TJP2, TLR2, TMED2, TPI1, TRAF4, TSC2, TTR, VAMP1, WNT9B, XRCC1, ZC3H15

Column: NIHMS1554664-supplement-Sup_DataSet_6.xlsx-GO_Astro_ALS-Unnamed_35
Genes (127): AAAS, AACS, ABCG1, ABHD12, ABHD6, ACOD1, ACTL6B, ACTR5, ADAM17, AGGF1, AKT1, ARID2, ASF1A, ATP2B4, AXIN1, B3GALT1, BASP1, BMP3, BMP7, CACUL1, CADPS2, CAV1, CBLN2, CCNB1, CCND1, CD300LF, CDC73, CDT1, CHMP7, CHRND, CPD, CTNNA2, CXCL9, DBNL, DEFA1, DLG2, DNAJC10, DSC2, DSE, E2F1, E2F8, ESRRB, FGF21, FOXO3, GALNT16, GCKR, GHR, GHRH, GRHL2, GRIK5, HCN4, HOXA5, HSD3B2, ICAM1, IFIT1, IL10, IL18RAP, IL31RA, KANK2, KAT7, KAT8, KCNQ2, KDM1B, KIF13B, KLF4, LGMN, LRPAP1, MAP2K7, MMP2, MTMR2, MYOCD, NCOR1, NEUROD2, NODAL, NPC2, NRXN2, NTRK2, OMD, P2RX1, PARP1, PCSK9, PDE8A, PDPN, PFKP, PIH1D1, PIK3CA, PKD1L1, PLA2G4F, POLR3K, POU1F1, PPP1R1B, PRDX5, PRKAA2, PTPN22, RAB3GAP2, RBM22, RORC, RTP1, SAP18, SHANK1, SIRT1, SLC2A9, SLC35B2, SMYD2, SNAP47, SPART, ST8SIA4, SULT6B1, SUMO1, SYNE2, TGFB1, THAP1, TMED2, TOMM20, TP63, TPM3, TSG101, UCHL1, UQCRC2, USP1, VAV1, VCAM1, VHL, VIL1, WNT3A, XBP1, ZNF365

Column: NIHMS1554664-supplement-Sup_DataSet_6.xlsx-GO_Astro_ALS-Unnamed_36
Genes (128): ABCG1, ACTA1, ADAM17, ADIPOQ, ADM2, AGAP2, AKAP9, AKT1, APP, ARHGAP32, ASS1, ATF3, BAIAP2, BCDIN3D, BCL10, BET1, BRCA2, C1QTNF3, CACNG5, CAD, CADM3, CAPRIN2, CASQ1, CAV1, CCAR2, CCNE2, CD59, CDK20, CDKN1B, CHI3L2, CHRNE, CIITA, CLTC, CPE, CPLX2, CRIM1, CX3CR1, DAB2, DAGLB, DCTN6, DDR2, DDRGK1, DST, DYNLL2, ECD, EDN1, EGLN1, ELOVL6, EP300, ERCC2, ERLIN2, FABP4, FGFR4, GATA3, GATA4, GHRHR, GLI2, GLI3, GNAS, GPS2, H3-4, HACL1, HMGCS1, HPCAL4, IDUA, IL36RN, INSL6, ITGA2, KCNA7, KCNT1, KDM3B, KIF5A, LRAT, LRTM1, MAPK3, MED4, MIB1, MMP14, MT3, N4BP1, NAPRT, NDST4, NEU2, NEUROD1, NIBAN2, NLGN1, NNT, NOTCH1, NUP188, PDGFB, PDS5B, PFKP, PGAP2, PIGZ, PKM, PKP2, POLR2H, PTGS2, PYCARD, RFC4, RFX2, RNF8, RP9, RPS6KA5, RSAD2, SFN, SFRP4, SH3GLB1, SH3RF1, SHPK, SIRT6, SLC1A2, STAT3, STUB1, STX1A, SULF1, THPO, TMOD2, TNFSF4, TP73, TRIM59, TRIP11, TRMT10A, UGT8, WNK1, WNT8B, WTIP, XCL1

Column: NIHMS1554664-supplement-Sup_DataSet_6.xlsx-GO_Astro_ALS-Unnamed_37
Genes (126): ACTN4, ALDH9A1, ALOXE3, AP3S2, APOA1, ASF1B, BAIAP2, BIN1, BMF, BMPR1A, BPIFB2, C2CD5, CAB39, CACNG4, CALM2, CAV2, CCL22, CCNL1, CHRNA3, CHST4, CNOT2, CNOT9, CPZ, CTBP1, CTSS, CUX2, DCHS1, DDB1, DNAJC3, DNM1, DVL1, EGF, FAT1, FBXW7, FGF4, FGF9, GDI2, GET1, GFRA2, GK5, GNPDA1, GSTO2, GUCY1B1, GXYLT1, HADH, HAND2, HDAC4, HIKESHI, HILPDA, HRC, HSD17B4, HSPB1, ICE1, INHBB, INSL4, IPCEF1, ITPR2, KANSL2, KAT2A, KCNA1, LBH, LDLR, LIPC, LZTS3, MAPK1, MAVS, MCMDC2, MEN1, MEPCE, MERTK, MMP9, MPP2, MSX1, NUP98, NUS1, OLFM2, OXCT1, P2RX7, PCSK9, PEX14, PFKFB2, PGM5, PIAS4, PIGT, PIK3R1, PKM, PMP2, POFUT1, POLDIP3, PPT1, PRKAA2, PRM1, PTHLH, RAB11FIP2, RARA, RB1, RIF1, RIPK2, RPS27A, SAMTOR, SCG2, SEPHS1, SGK1, SH3RF2, SLC37A1, SLC38A9, SNCA, ST3GAL5, STRA6, TENT4A, TF, TH, TMBIM6, TMC1, TMED2, TPO, TRIM71, TSC2, TTBK1, TXK, UBIAD1, UCHL1, VTI1A, WDR19, WT1, XCL2

Column: NIHMS1554664-supplement-Sup_DataSet_6.xlsx-GO_Astro_ALS-Unnamed_38
Genes (126): AASDH, ACHE, ACOT8, ADORA1, AKR1B1, ALOX12B, AMBP, APOE, ARG1, ARL6IP1, ARPC1B, ATG4C, ATPSCKMT, BAAT, BCAN, CACNG5, CACNG7, CASP2, CASP8, CBFA2T3, CCL11, CCL17, CDKAL1, CELF1, CHIT1, CKAP4, CXCR6, DHX29, DLG1, DNM1L, EGF, EPHB1, ERCC2, ESCO1, ESR1, FBXW4, FKBP7, FOSL2, GDF9, GLRB, GPR17, GRWD1, HAND2, HCN4, HPGD, ITPR2, KIF5A, KRAS, LGR5, LIPC, LOXHD1, LPL, MACROH2A1, ME1, MELTF, METAP2, MFHAS1, MIOS, MSTN, NLGN2, NOTCH1, NPPB, NQO1, NUP107, OPA1, OSBPL8, P2RX1, P2RX7, PAK1, PALM, PAX2, PDGFA, PHB2, PPARD, PPARGC1A, PPP1R12A, PPP3CB, PPWD1, PRM3, PROM2, PSEN1, PTK6, PTPN22, PTPN6, PURA, PYGM, QTRT2, RELN, RNF166, RPGRIP1L, RTP5, RXRG, SDHB, SELENBP1, SEMA6A, SH3D19, SH3GL2, SH3GLB1, SLC12A7, SMARCA2, SNAPC3, SPRY2, ST6GALNAC5, STOX1, STX1A, STX3, TAGLN3, THOC5, TP53, TPBG, TRIM46, TRPC1, TRPM4, TSC2, UBB, UBR5, UGGT2, UMOD, VAMP8, VPS26B, WNT5A, WNT7A, WNT9B, XBP1, ZBTB7B, ZYX

Column: NIHMS1554664-supplement-Sup_DataSet_6.xlsx-GO_Astro_ALS-Unnamed_39
Genes (125): ABHD17A, ABI1, ACKR2, ACP2, ADGRF5, ADGRL1, ADSS1, ALOX15B, ANGPT2, ANGPTL4, AP3S2, APOA2, ARIH1, ARNT, ASZ1, AXL, B4GALT6, BAX, CACNB3, CACNG4, CDK4, CHIA, CHRNE, CIDEB, CITED2, CKS1B, CLN8, CNOT6, COL1A1, COL5A3, CPEB1, CPT1A, CSNK1D, CTDNEP1, CXCL12, DAGLB, DNAAF4, EDN1, EHHADH, ENG, EP300, EZR, FBLIM1, FECH, FER, FGF18, FKBP1B, FZD3, FZR1, GMNC, GRHPR, HEY1, HNF1A, HSD17B2, IAPP, KCNN1, KIT, KLHL24, KLKB1, LGR4, LPAR1, LTA4H, MAPK14, MBIP, MDH2, MYBPC3, MYH8, NAA40, NCKAP1, NDEL1, NFKB2, NKX6-2, NLGN1, NR1I3, NR4A3, NTRK2, NUP50, OSBPL2, OXA1L, P2RX3, P2RX6, P2RX7, PAK1, PARP8, PFKP, PLA2G1B, POLD4, PPP3CA, PRDX1, PRDX5, PRKAA1, PRKAA2, PTN, PTPRC, RAB18, RANGAP1, RASSF2, RFT1, RNF43, RPS21, SCN2B, SIRT1, SMC4, SNAPC4, ST8SIA5, STUB1, SUV39H2, TAF5, TANC1, TCF7, TFDP1, TGFB1, TGFBR2, TNP2, TPM1, TTK, TWNK, UBTF, USP10, VAMP5, VDAC3, VEGFB, XCR1, YKT6, ZNF385B

Column: NIHMS1554664-supplement-Sup_DataSet_6.xlsx-GO_Astro_ALS-Unnamed_40
Genes (123): ACOT7, ACTA1, ACTR3B, ADGRL3, AFP, AKR1C3, ALCAM, APOA4, APOE, ARHGEF7, ART3, BFAR, CACNA2D1, CAV1, CBLIF, CCR9, CD36, CD81, CENPA, COMT, COPA, CPLX1, CSNK1A1, CUX2, DAB2IP, DCAF1, DENND5B, DLG4, DLST, DNM2, DSC2, DUSP15, EDN1, EPHA4, EPN2, FCER1G, FGFR4, FOXD1, GABARAP, H1-8, HEY1, HS2ST1, HSD17B14, HSP90AB1, HTRA1, IDH1, ILK, INA, ING4, JUN, KAT14, KCNIP2, KCNIP3, KLF2, LNPEP, LPL, MAP1A, MAP2K6, MAPK8, MEIS3, MOV10, MPP2, MRPS11, MTOR, NFE2L2, NIPBL, NKX2-8, NSD1, P4HA2, PCSK9, PICK1, PIGZ, PKD2L2, PKM, PLA2G6, PLAAT3, PLPP3, PPARGC1A, PPM1A, PRDM15, PYCARD, QSOX1, RAD51C, RB1, RPLP1, RPS27A, RTP2, S100A13, SCCPDH, SCN1B, SFRP1, SLC35A1, SLIT2, SMAD3, SMARCAD1, SMARCD3, SRC, STARD3, STARD9, STRADB, SUN2, SYT1, TBC1D13, TELO2, TENM4, TESK1, TFDP2, TGFB3, TMBIM6, TMCC1, TMEM109, TMEM230, TNK2, TOMM40L, TP73, TREM2, TRIM46, TRIM72, UGGT2, VANGL2, WDR4, XRN2, ZNF143

Column: NIHMS1554664-supplement-Sup_DataSet_6.xlsx-GO_Astro_ALS-Unnamed_41
Genes (122): ABCG1, ABL1, ACADVL, ACHE, AIMP2, AMOTL1, AMPD3, ANKRD33, ATG4D, ATP2B2, BCL2, CCND1, CDH3, CDKN1B, CHD5, CHRNA3, CNOT9, COL4A4, COX18, CPN1, CTSL, CX3CR1, CXCL13, DAAM2, DDR2, DDX46, DLG5, EGR3, EIF3A, ELOVL2, FABP4, FGF20, GET4, GLRB, GRIK5, GTF2H1, H2AC25, HOXB7, HS3ST3A1, HTRA2, HYAL1, HYAL2, IL20RB, IREB2, JUP, KAT2B, KCNJ13, KIF5B, LIMD1, MARK2, MEF2A, MEF2C, MESD, METTL21C, MMP10, MTHFD1L, NAB2, NAGPA, NDEL1, NEFH, NKX3-1, NPNT, NPY, NUDT7, NUFIP1, OPA1, OPRM1, P2RX4, PARP16, PCSK5, PIBF1, PIGT, PIK3R2, PLAAT3, PLIN2, PNPLA2, POGLUT1, PPARGC1A, PRMT2, PXDN, RASSF2, RIPK2, RPE65, RPGRIP1, RPH3A, RPL4, SCD, SCN2B, SESN1, SIRT1, SLC29A4, SMAD3, SMAGP, SNCA, SORL1, SPIRE1, SPTSSB, SRC, SRSF1, SRSF5, STUB1, STX8, STXBP3, SYNGR1, TADA1, TAOK2, TBC1D12, TDRD9, TGFB1, TIAM1, TRIM6, TRPC4, UBA52, UBC, UBE2U, UBE2W, UCN, VAV2, VEGFA, XIRP2, ZBTB16, ZNF451

Column: NIHMS1554664-supplement-Sup_DataSet_6.xlsx-GO_Astro_ALS-Unnamed_42
Genes (117): ACR, ARFGAP1, ATOH8, BAIAP2, BRD8, CACNA2D1, CDH2, CENPA, CHST9, CLPS, COL19A1, CRIPT, CRISP1, CXCR5, DMRTA2, EGF, EGFR, EIF2AK3, ENHO, EPM2A, EPX, FADS3, FGF21, FGF6, FKBP8, FOXO6, GAL3ST1, GALE, GNAS, GNS, GOSR2, GPLD1, GPR35, GRID2, GTF2H3, H3-3A, H3C13, HAP1, HDAC4, HSD3B7, ID2, IL10, IL12B, IL1B, INHBA, KAT6B, KCNN2, KLK2, LCP1, LDHA, LIMK1, LIPF, LMF1, LPL, MAP1A, MAP3K4, MET, MFSD2A, MSH6, MST1R, NCOA1, NFE2L1, NOTCH1, NRP1, NTRK1, P2RX3, PABPN1, PAOX, PDCD4, PDCL2, PHF13, PIGC, PNPLA2, POLR3D, PPARGC1A, PRKD1, PRMT9, PSEN1, PVR, RANBP1, RAP1A, RASGRP2, RBPJ, RGS3, RNF186, RNF207, RPL18, SAP30, SCFD1, SCPEP1, SDHA, SEC24A, SELENOS, SFRP1, SGMS1, SHC1, SIGMAR1, SIX2, SKP2, SLC25A4, SLC29A1, SLC9A2, SMAD7, SOAT2, SOX11, SRSF1, STX1A, SYNJ1, TCAP, TERF1, TGFB1, TGFB2, TRH, TRPC6, TSNARE1, VRK1, XPO6

Column: NIHMS1554664-supplement-Sup_DataSet_6.xlsx-GO_Astro_ALS-Unnamed_43
Genes (117): A4GALT, ABCG5, ABHD17C, ACOXL, ADAM11, AGXT, ALDOB, AP3S1, APLP2, ARID3A, ASH1L, BET1L, BIRC5, BMP8A, BRPF1, CALM3, CAND1, CASQ1, CAV3, CCR5, CCR8, CDC37, CDKN1B, CHRNA9, CHST11, CNN2, COBL, COL3A1, CPXM2, CRKL, CTRB1, CTSV, CUX2, CXCL2, DBNL, DIXDC1, DUSP6, EHHADH, ENO1, ESR1, FFAR2, FOS, FOXC2, FPGS, GAL3ST2, GATA4, GCH1, GOSR1, GPR183, GRHL2, H2AC20, HERC4, HMGB1, HSPB1, HYAL1, INHA, INPP5A, IQGAP1, KCNT1, KICS2, KIF5B, LIPF, LPCAT1, LRRC4, MAPK1, MGP, MICALL2, MIF, MMP9, NEDD4, NFE2L1, NIPBL, NNT, OPA1, ORC2, PDE6C, PLA2R1, PLCB4, PNPLA2, POLR1C, PRKCI, PRMT2, PSEN1, PTPA, PTPRD, RAB3GAP1, RACK1, RAE1, REG3A, RET, RNF41, SAMTOR, SCAP, SIN3A, SLC35D1, SLC50A1, SNAP23, SNIP1, SRF, SRPRA, STRA6, STUB1, SUMO1, TECR, TGFBR1, TIPARP, TLE5, TOMM20, TRIM32, TRIP11, TTN, UBC, UCHL1, WNK4, WNT11, XYLT1, ZNF205

Column: NIHMS1554664-supplement-Sup_DataSet_6.xlsx-GO_Astro_ALS-Unnamed_44
Genes (116): ACO1, ACOT1, ACTA1, ADRA2A, AGR2, AKAP9, APOA2, APOE, ASF1A, ATP1A1, AXL, BAG3, BIN1, CACNA1S, CACTIN, CARD10, CAV3, CERS1, CHMP4B, CLN6, CLU, COL16A1, CTRB2, CXCR1, CXCR2, DAB2, DDT, DECR2, DNPEP, DPYSL2, EDN3, ENG, FKBP1B, FOSL1, FSTL3, GDF3, GRIN3B, GSTP1, GTPBP4, H2AC21, HAP1, HEYL, HHEX, HNRNPC, HS3ST6, IL17F, ILK, KAT2B, KCNC4, KCNK4, KDM6B, LARGE2, LSS, LUZP1, MALT1, MEF2C, METTL2B, MICU1, MPZ, MSH6, MT3, MTAP, MYO1G, MYOCD, NAAA, NCOR1, NFE2L2, NHERF2, NKX6-1, NMT1, NRP1, NSL1, NUTF2, OPRM1, OXT, PICALM, PLOD3, POLR2H, PPP2R5D, PRKD1, PYCARD, PYGM, RAB11FIP3, RAB29, RAB34, RBP5, REST, RPA2, RPS23, SCAMP5, SELP, SH3RF1, SIRT6, SLC29A1, SLC29A2, SLC2A1, SLCO2B1, SMAD2, SNAPC5, SPRED1, STARD5, SYNDIG1, TAF10, TLR6, TNP1, TOM1L1, TOMM5, TRAF2, TRAF6, TRAK1, TUSC3, TYSND1, WASF2, WNT7A, ZNF580, ZNRF3

Column: NIHMS1554664-supplement-Sup_DataSet_6.xlsx-GO_Astro_ALS-Unnamed_45
Genes (113): AKR1C1, AKT1, ALOX15, ANKRD13C, AP3M1, APOB, ARPP19, ART5, ATP1A1, BGLAP, BST2, CADM2, CAV3, CBX5, CCL24, CCR10, CENPF, CHRNE, CITED2, CNIH2, CST3, CTSH, CXCL3, CYBRD1, DAB2, DCTPP1, DDIT3, DHRS4, DPM2, DRD3, DUSP22, EBPL, EPHB1, ESR1, ETS1, FNTA, FOXC2, GLI3, GMNN, GNRH2, GPLD1, H2BC21, HCN4, HIF1A, HMGB1, HMGCR, HNRNPD, IMPACT, INHBB, JAK3, KANSL3, KCNK2, KCNQ4, KIF14, LILRB2, MAF1, MAPK1, MAPK3, MEGF10, MIB1, MYPN, NAGK, NDST3, NLRP6, NOTCH3, NUP93, PEPD, PFKL, PIK3R3, PLA2G6, PRIMA1, PRKAA1, PTHLH, RELA, RGS4, RLBP1, RNF19B, RNF207, RNF220, RO60, ROR2, RORA, RPTOR, RUFY1, SCARB2, SETX, SH3GL2, SHH, SLC25A24, SLC29A1, SMARCA5, SNAI1, STARD6, STX1B, SUN2, TADA3, TBC1D9, TBL2, TERT, TFAP2C, TIGAR, TLE2, TMEM65, TNFSF12, TPM4, TPSAB1, TPX2, TRMT61A, UBE2S, UBN1, UPB1, VAMP2, WNT7A

Column: NIHMS1554664-supplement-Sup_DataSet_6.xlsx-GO_Astro_ALS-Unnamed_46
Genes (111): ACOD1, ACOX1, AKR1C2, AMIGO3, AP3S1, APOF, ARNT, BCL10, BIN3, BLOC1S4, CD36, CDHR2, CDKN1A, CHGB, CHRNB4, CLTA, CNTNAP1, COMT, CPA4, CREB3, CTNNA2, CXCL5, DENND5A, DLG4, DUSP10, EBF4, EDN2, EEF2K, EGFR, ELOC, EPOR, FA2H, GAS2L3, GATA3, GCG, GGTLC2, GHRL, GLDC, GXYLT2, H1-10, INSR, IRX5, KANSL1, KAT5, KPNA2, LFNG, LHX2, LUM, MAP3K3, MAP3K8, MAPKAPK5, MMP1, MOCS2, MTMR9, NDUFAF2, NEURL1, NHLRC1, NKX3-1, NME8, NNT, NPC1, OPA1, P2RY2, PDCD6, PDE8A, PLA2G2E, PLAGL1, PLSCR3, POGLUT2, POLE4, POLR3C, PPM1B, PRKCI, PTGIS, RAB3GAP1, RAMAC, RANGAP1, RGS4, RUNX1T1, SDR16C5, SEPTIN4, SET, SH3RF2, SIRT1, SLC35A3, SMAD3, SNAP29, SOX11, SPATA2, SPINT1, SRF, ST6GALNAC1, STAT5A, STIM1, STK11, SYT10, TBP, TBX1, TGFB1, TIMP3, TNNI1, TNNI3, TPM1, TRAF6, TRPM3, TRPM4, TXNDC16, VCP, WNT3A, XIRP1, YY1

Column: NIHMS1554664-supplement-Sup_DataSet_6.xlsx-GO_Astro_ALS-Unnamed_47
Genes (110): AADACL2, ADM2, ALOX12B, AREG, ARID2, ATF2, B4GALNT1, BCL2L12, CALM2, CCL7, CD300A, CDC37, CDKN2B, CISH, CLSTN2, CMTM1, CRABP2, CREB3L1, CSF1R, DCUN1D4, DHODH, DUSP19, EDEM2, EIF4ENIF1, ENO1, EPHB2, FABP1, FBLIM1, FGF8, GHR, GLRB, GOSR2, GRIA2, GRIN3B, GTF3C5, H3-5, HELLS, HMGN3, HOMER2, IL11, IL1RAP, ITGB3, JUN, KCNA5, KCNIP2, KCTD6, KERA, LAPTM4B, MALRD1, MAPT, MCEE, MDM2, MIB2, MINDY2, MTOR, MTTP, MYOM3, NDST1, NDST2, NECTIN3, NOP53, NOTCH1, NOX4, NPR1, NUP43, OPTN, OSBP2, P2RX5, P2RX7, P2RY12, PARP14, PDGFB, PDPN, PDZD7, PGM1, PKD2, PKLR, PLEKHA1, PLOD3, PPBP, PRSS1, PTGS2, PTK2, PXDN, RAB3GAP2, RHOA, RSAD2, SENP6, SERINC5, SETD1A, SETD2, SHMT2, SIX4, SLC5A9, SST, STAT3, STX2, TADA2B, TADA3, TBX5, TRAK1, TRIM9, TRMT112, TSC1, UBE2B, VSX1, WNT7A, XBP1, ZBTB7C, ZNF580

Column: NIHMS1554664-supplement-Sup_DataSet_6.xlsx-GO_Astro_ALS-Unnamed_48
Genes (104): AACS, ACOX2, ACSS2, AP3M1, APOA2, ARF6, ARID5B, ATP1A1, BLOC1S5, BMP7, CASC3, CCL2, CCND2, CD36, CDC37L1, CECR2, CHD5, CHGB, CLP1, CNIH1, COLQ, CORO1B, CRCP, DKK2, DKKL1, DPP6, DYRK2, EPHA10, ERP29, ETAA1, FBLL1, FGF8, FGFR3, FKTN, FOXO3, FSCN1, GAB1, GALNS, GBP1, GRB2, GRIK2, GUK1, H2AX, HDAC3, IL10, IRS1, KCNA1, KCNJ5, KCNK3, KLHL3, KPNA7, LATS2, LCAT, LGALS7B, LHFPL5, LIN7B, LRP1, LRP4, MACROH2A1, MCAT, MCRS1, MT3, NCAPH, NCK1, NFKBIA, NOTCH1, NR4A3, PARP15, PCSK5, PDCD6, PF4, PGPEP1, PIGC, PPP1R9A, PRMT5, PTCH1, PTK2B, RELA, REST, RGS4, SCN2B, SGTA, SLC25A42, SMAD5, SNCB, ST6GALNAC2, STAT3, SUFU, TBC1D30, TBX1, TEX14, TFAP4, THPO, TMEM135, TMX4, TRIM32, URM1, VGF, WDR43, WDR45B, WFS1, WWP2, XPR1, ZNF675

Column: NIHMS1554664-supplement-Sup_DataSet_6.xlsx-GO_Astro_ALS-Unnamed_49
Genes (106): ABLIM3, ACLY, AGXT, ALDOA, AOAH, APOD, AQP6, ASXL1, ATF3, ATRN, AVP, BLOC1S3, BLOC1S4, BMP7, C2CD5, CACNA2D1, CACNG6, CAPRIN1, CAT, CAV2, CCAR2, CCL8, CDH4, CEBPA, CENPA, CHRNA2, CHRNB2, CHRNB4, CHST14, CLCF1, CRYBA1, CXCL1, DDRGK1, DGKQ, DLG1, DOC2B, DR1, ECD, ELL3, ERP29, ESR1, FBXO25, FBXW7, FCER1A, FLT3LG, GALNT7, GGT7, GRK4, GTPBP4, H1-0, HBB, HSPG2, IDE, IFT140, INS-IGF2, ITGB3, JAG1, JAM3, KCND3, KIF18A, KLF4, KPNA4, LIPN, MAP3K7, ME2, MUL1, NTRK1, NUP88, PABPC1, PAX2, PCMTD2, PDCD4, PDGFB, PFN1, PIGK, PIN1, PJA2, PLIN1, PRKD1, PRM2, PRRX1, PTPRS, QDPR, RBM4, RHOQ, ROR1, ROR2, SCNN1A, SEC23A, SLC12A4, SLC25A41, SMARCB1, ST6GAL1, SUPT3H, SYT2, TFF1, TLE6, TMEM33, TNKS, TPM4, TRH, TSPO, UBE2B, UTP15, WDR35, ZNF689

Column: NIHMS1554664-supplement-Sup_DataSet_6.xlsx-GO_Astro_ALS-Unnamed_50
Genes (102): ACOT4, ADORA2A, ALDH3B2, ALDOA, ANGPTL8, ANXA6, AS3MT, ASIC3, B3GAT1, BAX, BECN1, BIRC2, CAPZB, CAV1, CBL, CCL1, CCR1, CDC42, CDK20, CDKN2C, CDKN2D, CEBPE, CELF4, CITED2, CKB, CNDP2, CSF3, CTSG, CTSK, DISC1, DLG2, DOCK10, DUOX1, EN2, ENO1, EPHB4, FKBP1B, GABRR2, GANAB, GRIA2, GRIK5, GSK3B, GSX2, HHEX, HIF1A, HIRA, HTR2A, IL6, IPO4, ITGB1BP1, JUP, KAT2A, KAT5, KCNK15, KMT2A, LIPK, LRP1, LRRTM1, MAP3K11, MAPT, MEF2D, MOBP, MORF4L1, MPHOSPH8, NAA60, NEUROD1, NRXN1, OPA1, OSBPL8, PAK2, PAX5, PFN1, PIAS3, PIGM, PLIN4, PLS1, PRKRA, PUS7L, RAB33B, RAE1, RFLNB, RIMS4, S100B, SEPTIN7, SLC23A2, SLC35C1, SMPD4, SYDE1, TAF1B, TGFB2, TIGAR, TPST1, TRIM59, TRPC1, TTN, VAMP4, WDR5, WFS1, XXYLT1, YWHAE, ZNF345, ZRANB3

Column: NIHMS1554664-supplement-Sup_DataSet_6.xlsx-GO_Astro_ALS-Unnamed_51
Genes (96): ACACB, ADA2, AMBRA1, AMIGO1, BCDIN3D, BCL2L2, BLOC1S5, BMP8B, CDC5L, CDK2, CDKN2C, CENPF, CENPK, CHRNA10, CHST11, CLIC5, CX3CR1, DNAJB11, DNAJC5, EDN1, EPO, ERBIN, ERLIN2, ESD, FABP1, FABP4, FERMT1, GALNT18, GC, GHRL, GJB6, H2BC26, HIF1A, HMGXB4, HSPA8, IL10, INMT, IRAG2, ITPKA, KAT2A, KCNH6, KCNK17, KCNMB4, KLHL1, KPNA5, MAP3K20, MAPK3, MAPT, MOBP, MTHFD1, MYL1, MYOM1, NFKB1, NOLC1, NPHS1, NPL, NTRK1, OXCT1, PARP10, PDLIM5, PEDS1, PFKFB2, PFKM, PIPOX, PLAG1, PLCG2, POLK, PPIL4, PSEN1, PTK2B, PXN, PYURF, RELA, RNF207, RPL31, RPS6KB1, SASH1, SEPTIN9, SET, SLC35B1, SLC35D3, SLC4A11, ST6GALNAC4, STOX1, STRC, STX1A, SUPT6H, TBC1D5, TERT, TGFB1, TLR6, TRIB1, UCHL1, WASL, WNT3A, ZWINT

Column: NIHMS1554664-supplement-Sup_DataSet_6.xlsx-GO_Astro_ALS-Unnamed_52
Genes (93): ACTR2, AK5, ATG12, AVP, BLOC1S3, BZW1, C1QBP, CACNG8, CALHM1, CARD11, CASP9, CBX7, CCL22, CDKN1A, CENPK, CHRNA2, CSF1, CTSZ, CXCL10, DDX25, DHRS2, DLG4, DNAJC4, DNM1, DNM2, DPM2, DSE, DSEL, DUOX2, EFNA4, ENAH, ESRRA, FBXO5, FGF9, GABRG2, GSTK1, H4C16, HBEGF, HIF1AN, HSD17B13, HSF4, IGSF8, IL11, IL17A, IL1B, IPO9, KMT2B, LEO1, LIMS2, LRP5, MYRIP, NCS1, NIPBL, NOA1, NPHP3, NRG1, P2RX7, P3H2, PIK3CA, PIWIL1, PLA2G4C, PLBD2, PMP2, PTGS1, PYY, RAMP2, RNF114, ROR1, RPA2, SATB2, SCN4B, SIRT1, SIRT6, SLITRK5, SND1, SPRED2, SUCLA2, SUPT7L, TF, TIGIT, TLR4, TLR6, TMEM175, TNNI1, TOP2A, TPP2, UCN, UCP2, UPP1, VAMP8, WFS1, WNK2, YWHAG

Column: NIHMS1554664-supplement-Sup_DataSet_6.xlsx-GO_Astro_ALS-Unnamed_53
Genes (91): ADORA2A, AGTPBP1, AHCY, AK9, AKAP9, ALKBH1, ASTN2, ATF3, ATF4, C3, CADM1, CALM1, CALM3, CBLB, CCL17, CCL2, CCL25, CCND1, CIDEA, CITED2, COBLL1, CPOX, CREB1, CTRB1, CXCL11, DLG4, DUSP19, ENSA, FAM111A, FAR1, FBXW7, FXYD5, GCKR, GCNT2, GGA3, GHR, GLRA1, GLTP, GOLGA7, H3C14, HMGB1, HSD17B4, ILK, KANSL1, KCND3, KIRREL2, KLF1, KPNA3, LAMB1, LRTM2, MAPK7, MPDZ, MZF1, NRP1, NUP85, NUP98, P2RX4, PALS1, PCK1, PDE4D, PDLIM7, PGAM1, PIWIL2, PNP, PPP1CC, PPP2R3C, RAC1, RBM14, RPGRIP1L, SEC22A, SH3GL2, SIRT1, SLC28A3, SLC8A1, SLCO4A1, SMAD9, SNPH, SOX4, SOX9, SPACA7, SPG7, SULT1B1, TIGAR, TLR2, TPT1, TRAF6, UBE3A, WHAMM, WNT5A, ZNF365, ZNF366
